Source: Rummagene, which extracts columns of genes from supplementary tables. Genes are given as human symbols even where the study used another organism, and not in the table's order.

Genes (11): ERAP1 IL12A CTSG CTLA4 CCL2 PSMF1 CCL8 BTLA KIR3DL2 NCF2 ASAH1
Column: main.nxml-Table_2-Gene

Paper: PMC11252712
